Gene lists read by software from the paper's tables and supplementary files (Rummagene). Names were converted to human gene symbols, whatever the organism studied; row order is not kept.

Genes (15): PSMD1, RPS13, RPS15, RPS16, RPS17, RPS18, RPS19, RPS20, RPS21, RPS23, RPS24, RPS25, RPS26, RPS27, RPS5
Column: molecules-26-07124.nxml--Number; molecules-26-07124.nxml--Sample_Number
Caption: of atractylenolide III, atractylenolide II, atractylenolide I, and atractylone in AMR. As shown in **Table 5**  The contents of four compoundsS1S2S3S4S5S6S7S8S9S10S11S12S13S14S15S16S17S18S19S20S21S22S23S24S25S26S27

Paper: PMC8658834
